Source: Rummagene, which extracts columns of genes from supplementary tables. Genes are given as human symbols even where the study used another organism, and not in the table's order.

Genes (12): FBN2, CD22, PAX7, COL10A1, APOA5, BTK, SYCE3, ARHGEF38, EIF4E1B, PGLYRP3, APOB, MYH6
Column: 41598_2025_Article_3760.nxml-Table_1-Gene_name

Paper: PMC12123021
